Paper: PMC7641644
Source: Rummagene, which extracts columns of genes from supplementary tables. Genes are given as human symbols even where the study used another organism, and not in the table's order.

Column: Table_1.XLSX-string_interactions-Unnamed_1
Caption: of target genes (Figure 10A). The interaction data of PPI network is summarized in **Supplementary Table 1**  Click here for additional data file
Genes (27): SERPINE1 ADAM12 COL5A2 FMO1 COL3A1 PXDN INHBA GUCY1A2 PLXDC1 FOXC2 VCAN LOXL2 COL12A1 APLNR PRRX1 MFAP2 NOX4 COL10A1 NPR3 COL8A1 BICC1 P4HA3 CHSY3 GPX8 GPR176 CHST1 MATN3

Column: Table_1.XLSX-string_interactions-Unnamed_2
Caption: of target genes (Figure 10A). The interaction data of PPI network is summarized in **Supplementary Table 1**  Click here for additional data file
Genes (26): RNF144A GGT5 ADAM12 COL5A2 SERPINE1 BICC1 COL8A1 NOX4 COL3A1 CHSY3 PRRX1 CHST1 FOXC2 COL10A1 FAP NPR3 MFAP2 VCAN P4HA3 GUCY1A2 NUAK1 COL12A1 PCDH12 INHBA PXDN LOXL2
